Paper: PMC3579856
Source: Rummagene, which extracts columns of genes from supplementary tables. Genes are given as human symbols even where the study used another organism, and not in the table's order.

Column: pone.0057416.s006.docx-0-Target
Caption: Primer sequences used for expression analysis of all genes including GAPDH are summarized in **Table S2**  Oligonucleotide primers used for quantitative real-time PCR analysis. (DOCX)  Click here for additional data file
Genes (26): MUC1, MUC17, GALNT10, GALNT1, GALNT3, MUC4, GALNT13, GALNT12, GALNT14, GALNT8, MUC16, GALNT7, FUT6, FUT5, FUT4, FUT9, GALNT2, GALNT11, GALNT6, C1GALT1, GALNT5, FUT7, GAPDH, GALNT9, GALNT4, FUT3
